Paper: PMC7892575 (part 1 of 2)
Source: Rummagene, which extracts columns of genes from supplementary tables. Genes are given as human symbols even where the study used another organism, and not in the table's order.

Column: 41467_2021_21475_MOESM25_ESM.xlsx-Fig_4B-Ensembl_ID; 41467_2021_21475_MOESM9_ESM.xlsx-Supplementary_Data_8-Ensembl_ID
Caption: expression of 144 validated TB inflammatory transcripts and exacerbates only 13 (see Supplementary Data **7**)  Supplementary Data 7
Genes (339): ABCA1, ABCA13, ADM, AFF1, AHSP, AIM2, AJAP1, AK4, AK5, ALAS2, ANKDD1A, ANKRD22, ANXA3, AP5B1, APOL1, APOL2, APOL4, APOL6, AQP10, ARL17B, ASGR2, ASIC1, ASPHD2, ASPRV1, ATF3, ATP8A2, AZU1, BATF2, BCAM, BCAT1, BEND7, BHLHE41, BMAL2, BMX, BPI, BTNL9, C1QA, C1QB, C1QC, C1QTNF3, C2, C3AR1, CACNA1E, CALHM6, CAMP, CASP5, CCR9, CD177, CD209, CD274, CD300LD, CDCP1, CEACAM1, CEACAM6, CEACAM8, CENPK, CETP, CHPT1, CIMAP1B, CLEC4D, CLEC6A, CMPK2, COCH, COL17A1, COL4A3, COL5A3, COLGALT2, CRISP3, CXCL10, CYB561, CYP26B1, DDIAS, DDX60, DDX60L, DEFA3, DEFA4, DEGS2, DHRS9, DOCK4, DOK7, DRC8, DSC2, DUSP2, DUSP3, DYSF, EIF3CL, ELANE, EML5, EML6, EPB41L3, EPSTI1, ESPN, ETV7, EXOC3L1, FAM167A, FAM20A, FBLN2, FBXO6, FCGR1A, FCGR3B, FLVCR2, FN1, FRMD3, FZD5, G0S2, GADD45G, GAS6, GASK1B, GBP1, GBP2, GBP3, GBP4, GBP5, GBP6, GCH1, GDF7, GGT5, GK, GM2A, GPER1, GPR84, GRAMD1B, GRIN3A, GSTM3, GYPB, H2BC12, H2BC18, H4C8, HBD, HBG1, HP, HPCAL4, HRK, HS3ST1, IDO1, IFI27, IFI35, IFI44, IFI44L, IFI6, IFIH1, IFIT2, IFIT3, IFITM1, IFITM3, IGF2BP3, IL15, IL15RA, IL27, IRF1, IRF7, ISG15, ISM1, ITGA2B, ITGA7, JAK2, JCHAIN, KCNJ15, KCNJ2, KCNMA1, KIR3DL2, KLC3, KLF5, KLHDC7B, KLHDC8B, KLKB1, KLRC2, KNDC1, KREMEN1, KRT1, LAMP3, LAP3, LCN2, LEF1, LGALS3BP, LHFPL2, LILRB4, LIMK1, LIMK2, LIPN, LPL, LRRK2, LRRN1, LRRN3, LTF, LY6E, LYPD2, MAP7, MARCO, MCEMP1, MED12L, MGAM2, MMP8, MMP9, MMRN1, MOV10, MPO, MS4A4A, MSR1, MSRB2, MT2A, MUC1, MXRA8, MYL9, MYOF, NAIP, NINL, NOG, NPAS2, NRN1, NSG1, NTNG2, OAS1, OAS2, OAS3, OASL, OLFM4, OLR1, OSM, OTOF, P2RY14, P2RY6, PARP14, PARP9, PDCD1LG2, PDE9A, PEG10, PGLYRP1, PHF24, PIK3AP1, PLAAT5, PLEK2, PLSCR1, PLXNB3, PML, PODN, PROS1, PRRG4, PRRT2, PRTN3, PRUNE2, PSMB9, PSTPIP2, RAB20, RAB39A, RAB6B, RAP1GAP, REG4, RHBDF2, RHCE, RMI2, RNF213, RPS26, RSAD2, RTP4, RTP5, RUFY4, S100A12, S100A8, S100A9, S100B, SAMD14, SAMD4A, SAMD9L, SCARF1, SDC1, SDC2, SDC3, SECTM1, SELENBP1, SEPTIN4, SERPINB10, SERPING1, SIGLEC1, SIGLEC11, SIGLEC14, SIGLEC8, SLAMF8, SLC16A11, SLC26A8, SLC49A3, SLC4A1, SLC6A12, SLC6A8, SLC6A9, SMARCD3, SMCO4, SNCA, SOCS1, SOCS3, SORT1, SPATC1, SPATS2L, SPNS3, SPTB, STAT1, STAT2, STX11, SUCNR1, TAP1, TAP2, TCN2, TFEC, TGM2, TIFA, TIMM10, TLR5, TMEM140, TMEM150B, TMEM51, TMEM92, TMT1B, TNFAIP6, TNFSF10, TNFSF13B, TNFSF15, TPPP, TRIM22, TRIM6, TRPV4, TSPEAR, TTC24, TYMP, UBE2L6, VAMP5, VPS9D1, WARS1, WDFY1, WHRN, XAF1, XCR1, XK, XRN1, YBX3, ZBP1, ZDHHC19, ZNF365, ZNF391, ZNF662

Column: 41467_2021_21475_MOESM25_ESM.xlsx-Fig_4B-Gene; 41467_2021_21475_MOESM25_ESM.xlsx-Fig_4C-Gene
Genes (341): ABCA1, ABCA13, ADM, AFF1, AHSP, AIM2, AJAP1, AK4, AK5, ALAS2, ANKDD1A, ANKRD22, ANXA3, AP5B1, APOL1, APOL2, APOL4, APOL6, AQP10, ARL17B, ASGR2, ASIC1, ASPHD2, ASPRV1, ATF3, ATP8A2, AZU1, BATF2, BCAM, BCAT1, BEND7, BHLHE41, BMAL2, BMX, BPI, BTNL9, C1QA, C1QB, C1QC, C1QTNF3, C2, C3AR1, CACNA1E, CALHM6, CAMP, CASP5, CCR9, CD177, CD209, CD274, CD300LD, CDCP1, CEACAM1, CEACAM6, CEACAM8, CENPK, CETP, CHPT1, CIMAP1B, CLEC4D, CLEC6A, CMPK2, COCH, COL17A1, COL4A3, COL5A3, COLGALT2, CRISP3, CXCL10, CYB561, CYP26B1, DDIAS, DDX60, DDX60L, DEFA3, DEFA4, DEGS2, DHRS9, DOCK4, DOK7, DRC8, DSC2, DUSP2, DUSP3, DYSF, EIF3CL, ELANE, EML5, EML6, EPB41L3, EPSTI1, ESPN, ETV7, EXOC3L1, FAM167A, FAM20A, FBLN2, FBXO6, FCGR1A, FCGR3B, FLVCR2, FN1, FRMD3, FZD5, G0S2, GADD45G, GAS6, GASK1B, GBP1, GBP2, GBP3, GBP4, GBP5, GBP6, GCH1, GDF7, GGT5, GK, GM2A, GPER1, GPR84, GRAMD1B, GRIN3A, GSTM3, GYPB, H2BC12, H2BC18, H4C8, HBD, HBG1, HP, HPCAL4, HRK, HS3ST1, IDO1, IFI27, IFI35, IFI44, IFI44L, IFI6, IFIH1, IFIT2, IFIT3, IFITM1, IFITM3, IGF2BP3, IL15, IL15RA, IL27, IRF1, IRF7, ISG15, ISM1, ITGA2B, ITGA7, JAK2, JCHAIN, KCNJ15, KCNJ2, KCNMA1, KIR3DL2, KLC3, KLF5, KLHDC7B, KLHDC8B, KLKB1, KLRC2, KNDC1, KREMEN1, KRT1, LAMP3, LAP3, LCN2, LEF1, LGALS3BP, LHFPL2, LILRB4, LIMK1, LIMK2, LIPN, LPL, LRRK2, LRRN1, LRRN3, LTF, LY6E, LYPD2, MAP7, MARCO, MCEMP1, MED12L, MGAM2, MMP8, MMP9, MMRN1, MOV10, MPO, MS4A4A, MSR1, MSRB2, MT2A, MUC1, MXRA8, MYL9, MYOF, NAIP, NINL, NOG, NPAS2, NRN1, NSG1, NTNG2, OAS1, OAS2, OAS3, OASL, OLFM4, OLR1, OSM, OTOF, P2RY14, P2RY6, PARP14, PARP9, PDCD1LG2, PDE9A, PEG10, PGLYRP1, PHF24, PIK3AP1, PLAAT5, PLEK2, PLSCR1, PLXNB3, PML, PODN, PROS1, PRRG4, PRRT2, PRTN3, PRUNE2, PSMB9, PSTPIP2, RAB20, RAB39A, RAB6B, RAP1GAP, REG4, RHBDF2, RHCE, RMI2, RNF213, RPS26, RSAD2, RTP4, RTP5, RUFY4, S100A12, S100A8, S100A9, S100B, SAMD14, SAMD4A, SAMD9L, SCARF1, SCO2, SDC1, SDC2, SDC3, SECTM1, SELENBP1, SEPTIN4, SERPINB10, SERPING1, SIGLEC1, SIGLEC11, SIGLEC14, SIGLEC5, SIGLEC8, SLAMF8, SLC16A11, SLC26A8, SLC49A3, SLC4A1, SLC6A12, SLC6A8, SLC6A9, SMARCD3, SMCO4, SNCA, SOCS1, SOCS3, SORT1, SPATC1, SPATS2L, SPNS3, SPTB, STAT1, STAT2, STX11, SUCNR1, TAP1, TAP2, TCN2, TFEC, TGM2, TIFA, TIMM10, TLR5, TMEM140, TMEM150B, TMEM51, TMEM92, TMT1B, TNFAIP6, TNFSF10, TNFSF13B, TNFSF15, TPPP, TRIM22, TRIM6, TRPV4, TSPEAR, TTC24, TYMP, UBE2L6, VAMP5, VPS9D1, WARS1, WDFY1, WHRN, XAF1, XCR1, XK, XRN1, YBX3, ZBP1, ZDHHC19, ZNF365, ZNF391, ZNF662

Column: 41467_2021_21475_MOESM25_ESM.xlsx-Fig_4D-Gene_Symbol; 41467_2021_21475_MOESM25_ESM.xlsx-Fig_4E-Gene_Symbol
Genes (826): AAK1, ABHD16A, ABI2, ABLIM1, ABTB1, ABTB3, ACAA1, ACSL1, ADAM28, ADAM9, ADAT1, ADGRG3, ADK, ADM, ADNP, AGPAT2, AGTRAP, AHNAK, AIM2, AKAP11, AKIRIN2, AKT3, ALAS1, ALAS2, ALDH3B1, ALG13, ALG9, ALMS1, ALPL, AMFR, ANGEL2, ANO9, ANPEP, ANXA3, AP2A1, AP2S1, AP3M1, AP5B1, APMAP, ARHGEF9, ARPC1B, ARRB2, ARRDC3, ASGR2, ASPH, ASPHD2, ATF7IP, ATG2B, ATG9A, ATM, ATOSA, ATP1A1, ATP2B1, ATP5F1E, ATP6V0D1, ATPAF1, ATR, B3GNT8, B4GALT5, BAD, BASP1, BATF, BBOF1, BBS9, BDP1, BEND7, BEX3, BIRC6, BLCAP, BMPR1A, BPGM, BRI3, BSG, BST1, BTAF1, C1RL, C2orf42, C9orf78, CA5B, CABIN1, CACNA1E, CAPG, CAPN1, CAPN13, CAPN7, CAPRIN1, CARD19, CARD6, CASK, CASP4, CAT, CBLB, CBS, CCAR1, CCDC124, CCDC71L, CCNDBP1, CCR7, CCSER2, CD151, CD2, CD274, CD28, CD3E, CD40LG, CD47, CD5, CD59, CD63, CD82, CDC25B, CDC34, CDH1, CDIPT, CDK13, CDKAL1, CDKN2D, CEBPA, CEBPB, CEBPD, CEP120, CEP350, CEP95, CERS4, CHD9, CHMP2A, CLASP2, CLCC1, CLDND1, CLEC2D, CLIC1, CLYBL, CMTM2, CMTM3, CNIH4, CNOT11, CNOT6L, COPE, COPS7B, COX18, COX5B, COX6B1, CPEB3, CPSF6, CR1, CR1L, CREB1, CREG1, CST7, CSTA, CTC1, CTSA, CTSD, CTSZ, CYB5B, CYB5R1, CYB5R3, CYBA, CYBC1, CYP20A1, CYP4F12, CYSTM1, CYTIP, DCAF16, DDAH2, DDHD2, DDX10, DDX17, DDX24, DENND11, DENND1C, DENND2D, DENND4C, DET1, DGAT2, DGCR2, DGKH, DHRS13, DHRS7, DLG1, DMTF1, DNAJA4, DOCK10, DOCK11, DOCK9, DOK3, DOK4, DPF2, DROSHA, DSC2, DUSP11, DUSP16, DUSP23, DUSP3, DYNC2H1, DYSF, EDEM2, EEF1AKMT2, EEIG1, EHD1, EIF1B, EIF4E3, ELAVL1, ELOB, ELP1, EMC3, EMILIN2, EML4, ENO2, EPHA4, EPRS1, ERAP1, ESYT2, ETS1, ETS2, EXOC2, F5, FAABTP, FADD, FAM20A, FANCF, FBXO25, FCAR, FCER1G, FCHSD2, FCMR, FCRL3, FERMT3, FES, FGF13, FIS1, FLOT1, FLOT2, FMO4, FNBP4, FOXJ3, FOXN3, FRAT2, FRYL, FTH1, FTL, FUBP1, FURIN, FUT7, FUT8, FYN, FYRD1, GABARAPL2, GADD45A, GADD45B, GALNT14, GAPDH, GARRE1, GATA3, GBA1, GBGT1, GDE1, GET3, GFUS, GK, GLIPR2, GLRX5, GLS, GMPR, GNA15, GNB2, GORASP2, GPATCH8, GPHN, GPR141, GPR146, GPR27, GRAMD1A, GRAMD1C, GRB10, GRINA, GRK6, GSR, GSTO1, GUK1, GYG1, H3-5, H3C3, H3C7, HBM, HCK, HDAC4, HDGF, HDHD3, HEATR1, HEATR5B, HEBP1, HHEX, HIVEP2, HK1, HK2, HK3, HNRNPA1, HNRNPDL, HNRNPU, HOMER3, HP1BP3, HPCAL1, HPS4, HPSE, HSP90AB1, HSPA6, HVCN1, IARS1, IFI27L2, IFI30, IFNGR2, IGF2BP2, IKZF3, IKZF5, IL16, IL4R, IL7R, INO80, INPP4B, INTS14, INTS9, IPO7, IPO9, ITGA4, ITGAM, ITGB4, ITK, JAG1, JMY, JUNB, KAT6B, KCMF1, KCNA3, KCNJ15, KIAA0586, KIAA0753, KIAA0930, KICS2, KIF1B, KIF3C, KLF12, KLHL2, KLHL24, KMT2A, KMT2E, KRABD4, KREMEN1, LAMTOR1, LAMTOR5, LARS1, LCLAT1, LEF1, LEPROTL1, LETMD1, LGALS12, LHFPL2, LILRA5, LILRA6, LIMK1, LIMK2, LIN7A, LMNB1, LNPEP, LNX2, LPCAT2, LRBA, LRG1, LRP10, LRPAP1, LSM10, LTB4R, LTBR, LUZP1, LY6G6F, LY9, LYPLA1, MAF1, MAFG, MAGED1, MAGEE1, MALT1, MAP1LC3B2, MAP2K2, MAP2K5, MAP2K6, MAP4K1, MAPK3, MARCHF2, MAT2A, MAX, MBOAT2, MCOLN1, MCTP1, MDM4, MED14, MED17, METAP1, METRNL, METTL2B, METTL9, MFSD2B, MFSD8, MGAT4A, MICU1, MID2, MIIP, MIMS2, MKRN2, MMP9, MON2, MPHOSPH8, MPIG6B, MPP1, MPRIP, MRPS30, MSL2, MSRB1, MTARC1, MTMR2, MTR, MXD3, MXI1, MYC, MYO9A, NAA15, NAA38, NAA50, NANS, NARS2, NCBP1, NCF4, NCR3LG1, NDUFA2, NEDD4L, NELL2, NEMP1, NEU1, NFATC3, NFE2, NFX1, NHLRC2, NIPAL3, NKTR, NLRC4, NMT2, NONO, NOP10, NPAT, NPHP3, NQO2, NR3C2, NSUN6, NT5DC1, NUCB1, NUP155, NUP160, NUP205, NUP43, OFD1, OGFOD1, OGT, OSCAR, OSGEPL1, OSM, OXER1, PABPC1, PABPC3, PADI2, PAQR8, PARN, PARP15, PASK, PBX1, PCED1B, PCID2, PCM1, PCYT1B, PDCD7, PDE4DIP, PDE8A, PFKFB3, PGD, PGLYRP1, PGM1, PGS1, PHC1, PHC3, PHF3, PHTF1, PIGU, PIK3R4, PIM3, PINK1, PITPNC1, PKM, PLBD1, PLEK2, PLIN3, PLP2, PLPP6, PNPLA1, PNPLA2, PNPLA6, POLR2B, PPM1M, PPP1R3B, PPP3CC, PPP6R3, PRDM2, PRDX5, PRELID1, PREPL, PRKCD, PRKCQ, PROK2, PRP4K, PRPS1, PRR3, PSENEN, PSMB10, PSTPIP2, PTCH1, PTGER4, PTK2B, PUM2, PYCARD, PYGL, QPCT, QRICH1, RAB20, RAB24, RAB31, RAB32, RAB5IF, RABAC1, RABEP1, RABL2B, RAD23A, RAD23B, RALB, RALGAPA1, RALGAPB, RASGRF2, RASGRP1, RBM25, RBM26, RBM27, RBM4B, RBP7, RCAN3, RCBTB2, RECK, REPS1, REST, RETREG2, RFTN1, RFX7, RGL4, RGS14, RGS19, RIF1, RILP, RIOX2, RNF10, RNGTT, ROPN1L, RPIA, RPL28, RPRD2, RPTOR, RTN4IP1, RTTN, RXRA, S100A12, S100A4, S100A6, S100A8, S100A9, S1PR1, SATB1, SCAF4, SCAF8, SCAI, SCARF1, SCMH1, SCPEP1, SEC23IP, SEC63, SECISBP2, SECTM1, SEMA4A, SENP5, SEPHS2, SEPTIN6, SEPTIN8, SETX, SF1, SF3B1, SFMBT1, SFPQ, SFXN5, SH3BP5L, SH3GL1, SHISAL2A, SHKBP1, SHPRH, SIDT1, SIGLEC5, SIGLEC9, SIN3A, SIRPD, SIRT1, SKAP1, SLAMF6, SLC12A2, SLC1A5, SLC20A2, SLC22A4, SLC24A3, SLC25A32, SLC25A37, SLC26A8, SLC2A1, SLC2A14, SLC2A3, SLC30A4, SLC37A3, SLC38A1, SLC40A1, SLC41A1, SLC4A1, SLC4A7, SLC66A2, SLC7A11, SLC9B2, SLC9D1, SMAD3, SMARCA2, SMARCC1, SMARCD3, SMCO4, SMG1, SMIM5, SMOX, SNRPA1, SNX18, SNX20, SNX3, SOCS3, SON, SP4, SPINT2, SPRYD4, SPTB, SQOR, SRA1, SRPK1, SRRM1, SRSF1, SRSF5, SSBP2, ST3GAL2, ST3GAL4, ST6GAL1, ST6GALNAC4, STIM2, STK16, STOM, STX10, STX11, STXBP2, STYX, SUPV3L1, SYNRG, SYPL1, TADA1, TAF2, TAF3, TALDO1, TANGO2, TARBP1, TAS2R31, TASOR2, TAX1BP3, TBC1D19, TBCK, TBP, TC2N, TCAF1, TCERG1, TCF12, TCTN1, TDRKH, TECPR2, TECR, TESPA1, TET1, TEX10, TFDP1, TFE3, TFPT, TGFA, TGFBR2, THEM4, THEMIS, TIMM17B, TJAP1, TK1, TKT, TLK2, TLR5, TMEM109, TMEM116, TMEM120A, TMEM138, TMEM150B, TMEM185B, TMEM209, TMEM41A, TMEM63A, TMOD1, TNIP1, TNRC6C, TOLLIP, TOM1, TP53I3, TPP2, TRAF1, TRAF5, TRAPPC5, TRIM25, TRIM28, TRMT2B, TSPO, TSPYL1, TTC17, TTC19, TTC39C, TTC7B, TTI1, TUBB4B, TUG1, TUT4, TWF2, TXK, TXLNG, TXN, TXNIP, TYMP, TYROBP, UBAC1, UBAC2, UBALD2, UBAP1, UBE2D2, UBE2F, UPP1, UPRT, URB2, USB1, USP10, USP24, USP37, UST, UTP20, UTP25, UTP4, VDR, VPS41, VPS52, VPS9D1, VTI1B, VWA8, WASF2, WBP11, WDR13, WDR19, WDR33, WDR7, WDR77, WIPI1, WSB2, WWP1, XK, XPO1, YIF1B, YIPF1, YLPM1, YPEL3, YTHDC1, ZBTB20, ZBTB24, ZBTB4, ZBTB7B, ZC3H6, ZCCHC7, ZDHHC21, ZER1, ZFR, ZMAT5, ZNF160, ZNF207, ZNF208, ZNF318, ZNF354C, ZNF382, ZNF398, ZNF438, ZNF467, ZNF507, ZNF512, ZNF559, ZNF573, ZNF585B, ZNF626, ZNF655, ZNF765, ZNF808, ZNF827, ZNF83, ZNF831, ZNF841, ZNF93, ZNHIT6, ZZZ3

Column: 41467_2021_21475_MOESM25_ESM.xlsx-Fig_5F-Gene; 41467_2021_21475_MOESM25_ESM.xlsx-Fig_5G-Gene; 41467_2021_21475_MOESM25_ESM.xlsx-Fig_5H-Gene; 41467_2021_21475_MOESM18_ESM.xlsx-Sheet1-Gene
Caption: in TTP (reduction of bacterial load) at Day 56 (Fig. 5F–K, see Supplementary Data **16**)  Supplementary Data 16
Genes (338): ABCA1, ABCA13, ADM, AFF1, AHSP, AIM2, AJAP1, AK4, AK5, ALAS2, ANKDD1A, ANKRD22, ANXA3, AP5B1, APOL1, APOL2, APOL4, APOL6, AQP10, ARL17B, ASGR2, ASIC1, ASPHD2, ASPRV1, ATF3, ATP8A2, AZU1, BATF2, BCAM, BCAT1, BEND7, BHLHE41, BMAL2, BMX, BPI, BTNL9, C1QA, C1QB, C1QC, C1QTNF3, C2, C3AR1, CACNA1E, CALHM6, CAMP, CASP5, CCR9, CD177, CD209, CD274, CD300LD, CDCP1, CEACAM1, CEACAM6, CEACAM8, CENPK, CETP, CHPT1, CIMAP1B, CLEC4D, CLEC6A, CMPK2, COCH, COL17A1, COL4A3, COL5A3, COLGALT2, CRISP3, CXCL10, CYB561, DDIAS, DDX60, DDX60L, DEFA3, DEFA4, DHRS9, DOCK4, DOK7, DRC8, DSC2, DUSP2, DUSP3, DYSF, ELANE, EML5, EML6, EPB41L3, EPSTI1, ESPN, ETV7, EXOC3L1, FAM167A, FAM20A, FBLN2, FBXO6, FCGR1A, FCGR3B, FLVCR2, FN1, FRMD3, FZD5, G0S2, GADD45G, GAS6, GASK1B, GBP1, GBP2, GBP3, GBP4, GBP5, GBP6, GCH1, GDF7, GGT5, GK, GM2A, GPER1, GPR84, GRAMD1B, GRIN3A, GSTM3, GYPB, H2BC12, H2BC18, H4C8, HBD, HBG1, HP, HPCAL4, HRK, HS3ST1, IDO1, IFI27, IFI35, IFI44, IFI44L, IFI6, IFIH1, IFIT2, IFIT3, IFITM1, IFITM3, IGF2BP3, IL15, IL15RA, IL27, IRF1, IRF7, ISG15, ISM1, ITGA2B, ITGA7, JAK2, JCHAIN, KCNJ15, KCNJ2, KCNMA1, KIR3DL2, KLC3, KLF5, KLHDC7B, KLHDC8B, KLKB1, KLRC2, KNDC1, KREMEN1, KRT1, LAMP3, LAP3, LCN2, LEF1, LGALS3BP, LHFPL2, LILRB4, LIMK1, LIMK2, LIPN, LPL, LRRK2, LRRN1, LRRN3, LTF, LY6E, LYPD2, MAP7, MARCO, MCEMP1, MED12L, MGAM2, MMP8, MMP9, MMRN1, MOV10, MPO, MS4A4A, MSR1, MSRB2, MT2A, MUC1, MXRA8, MYL9, MYOF, NAIP, NINL, NOG, NPAS2, NRN1, NSG1, NTNG2, OAS1, OAS2, OAS3, OASL, OLFM4, OLR1, OSM, OTOF, P2RY14, P2RY6, PARP14, PARP9, PDCD1LG2, PDE9A, PEG10, PGLYRP1, PHF24, PIK3AP1, PLAAT5, PLEK2, PLSCR1, PLXNB3, PML, PODN, PROS1, PRRG4, PRRT2, PRTN3, PRUNE2, PSMB9, PSTPIP2, RAB20, RAB39A, RAB6B, RAP1GAP, REG4, RHBDF2, RHCE, RMI2, RNF213, RPS26, RSAD2, RTP4, RTP5, RUFY4, S100A12, S100A8, S100A9, S100B, SAMD14, SAMD4A, SAMD9L, SCARF1, SCO2, SDC1, SDC2, SDC3, SECTM1, SELENBP1, SEPTIN4, SERPINB10, SERPING1, SIGLEC1, SIGLEC11, SIGLEC14, SIGLEC5, SIGLEC8, SLAMF8, SLC16A11, SLC26A8, SLC49A3, SLC4A1, SLC6A12, SLC6A8, SLC6A9, SMARCD3, SMCO4, SNCA, SOCS1, SOCS3, SORT1, SPATC1, SPATS2L, SPNS3, SPTB, STAT1, STAT2, STX11, SUCNR1, TAP1, TAP2, TCN2, TFEC, TGM2, TIFA, TIMM10, TLR5, TMEM140, TMEM150B, TMEM51, TMEM92, TMT1B, TNFAIP6, TNFSF10, TNFSF13B, TNFSF15, TPPP, TRIM22, TRIM6, TRPV4, TSPEAR, TTC24, TYMP, UBE2L6, VAMP5, VPS9D1, WARS1, WDFY1, WHRN, XAF1, XCR1, XK, XRN1, YBX3, ZBP1, ZDHHC19, ZNF365, ZNF391, ZNF662

Column: 41467_2021_21475_MOESM25_ESM.xlsx-Fig_5I-Gene_Symbol; 41467_2021_21475_MOESM25_ESM.xlsx-Fig_5J-Gene_Symbol; 41467_2021_21475_MOESM25_ESM.xlsx-Fig_5K-Gene_Symbol; 41467_2021_21475_MOESM19_ESM.xlsx-Sheet1-Gene_Symbol
Caption: TTP (reduction of bacterial load) at Day 56 (Fig. 5F–K, see Supplementary Data 16, **17**)  Supplementary Data 17
Genes (822): AAK1, ABHD16A, ABI2, ABLIM1, ABTB1, ABTB3, ACAA1, ACSL1, ADAM28, ADAM9, ADAT1, ADGRG3, ADK, ADM, ADNP, AGPAT2, AGTRAP, AHNAK, AIM2, AKAP11, AKIRIN2, AKT3, ALAS1, ALAS2, ALDH3B1, ALG13, ALMS1, ALPL, AMFR, ANGEL2, ANO9, ANPEP, ANXA3, AP2A1, AP2S1, AP3M1, AP5B1, APMAP, ARHGEF9, ARPC1B, ARRB2, ARRDC3, ASGR2, ASPH, ASPHD2, ATF7IP, ATG2B, ATG9A, ATM, ATOSA, ATP1A1, ATP2B1, ATP5F1E, ATP6V0D1, ATPAF1, ATR, B3GNT8, B4GALT5, BAD, BASP1, BATF, BBOF1, BBS9, BDP1, BEND7, BEX3, BIRC6, BLCAP, BMPR1A, BPGM, BRI3, BSG, BST1, BTAF1, C1RL, C2orf42, C9orf78, CA5B, CABIN1, CACNA1E, CAPG, CAPN1, CAPN13, CAPN7, CAPRIN1, CARD19, CARD6, CASK, CASP4, CAT, CBLB, CBS, CCAR1, CCDC124, CCDC71L, CCNDBP1, CCR7, CCSER2, CD151, CD2, CD274, CD28, CD3E, CD40LG, CD47, CD5, CD59, CD63, CD82, CDC25B, CDC34, CDH1, CDIPT, CDK13, CDKAL1, CDKN2D, CEBPA, CEBPB, CEBPD, CEP120, CEP350, CEP95, CERS4, CHD9, CHMP2A, CLASP2, CLCC1, CLDND1, CLEC2D, CLIC1, CLYBL, CMTM2, CMTM3, CNIH4, CNOT11, CNOT6L, COPE, COPS7B, COX18, COX5B, COX6B1, CPEB3, CPSF6, CR1, CR1L, CREB1, CREG1, CST7, CSTA, CTC1, CTSA, CTSD, CTSZ, CYB5B, CYB5R1, CYB5R3, CYBA, CYBC1, CYP20A1, CYP4F12, CYSTM1, CYTIP, DCAF16, DDAH2, DDHD2, DDX10, DDX17, DDX24, DENND11, DENND1C, DENND2D, DENND4C, DET1, DGAT2, DGCR2, DGKH, DHRS13, DHRS7, DLG1, DMTF1, DNAJA4, DOCK10, DOCK11, DOCK9, DOK3, DOK4, DPF2, DROSHA, DSC2, DUSP11, DUSP16, DUSP23, DUSP3, DYNC2H1, DYSF, EDEM2, EEF1AKMT2, EEIG1, EHD1, EIF1B, EIF4E3, ELAVL1, ELOB, ELP1, EMC3, EMILIN2, EML4, ENO2, EPHA4, EPRS1, ERAP1, ESYT2, ETS1, ETS2, EXOC2, F5, FAABTP, FADD, FAM20A, FANCF, FBXO25, FCAR, FCER1G, FCHSD2, FCMR, FCRL3, FERMT3, FES, FGF13, FIS1, FLOT1, FLOT2, FMO4, FNBP4, FOXJ3, FOXN3, FRAT2, FRYL, FTH1, FTL, FUBP1, FURIN, FUT7, FUT8, FYN, FYRD1, GABARAPL2, GADD45A, GADD45B, GALNT14, GAPDH, GARRE1, GATA3, GBA1, GBGT1, GDE1, GET3, GFUS, GK, GLIPR2, GLRX5, GLS, GMPR, GNA15, GNB2, GORASP2, GPATCH8, GPHN, GPR141, GPR146, GPR27, GRAMD1A, GRAMD1C, GRB10, GRINA, GRK6, GSR, GSTO1, GUK1, GYG1, H3-5, H3C3, H3C7, HBM, HCK, HDAC4, HDGF, HDHD3, HEATR1, HEATR5B, HEBP1, HHEX, HIVEP2, HK1, HK2, HK3, HNRNPA1, HNRNPDL, HNRNPU, HOMER3, HP1BP3, HPCAL1, HPS4, HPSE, HSP90AB1, HSPA6, HVCN1, IARS1, IFI27L2, IFI30, IFNGR2, IGF2BP2, IKZF3, IKZF5, IL16, IL4R, IL7R, INO80, INPP4B, INTS14, INTS9, IPO7, IPO9, ITGA4, ITGAM, ITGB4, ITK, JMY, JUNB, KAT6B, KCMF1, KCNA3, KCNJ15, KIAA0586, KIAA0753, KIAA0930, KICS2, KIF1B, KIF3C, KLF12, KLHL2, KLHL24, KMT2A, KMT2E, KRABD4, KREMEN1, LAMTOR1, LAMTOR5, LARS1, LCLAT1, LEF1, LEPROTL1, LETMD1, LGALS12, LHFPL2, LILRA5, LILRA6, LIMK1, LIMK2, LIN7A, LMNB1, LNPEP, LNX2, LPCAT2, LRBA, LRG1, LRP10, LRPAP1, LSM10, LTB4R, LTBR, LUZP1, LY6G6F, LY9, LYPLA1, MAF1, MAFG, MAGED1, MAGEE1, MALT1, MAP1LC3B2, MAP2K2, MAP2K5, MAP2K6, MAP4K1, MAPK3, MAT2A, MAX, MBOAT2, MCOLN1, MCTP1, MDM4, MED14, MED17, METAP1, METRNL, METTL2B, METTL9, MFSD2B, MFSD8, MGAT4A, MICU1, MID2, MIIP, MIMS2, MKRN2, MMP9, MON2, MPHOSPH8, MPIG6B, MPP1, MPRIP, MRPS30, MSL2, MSRB1, MTMR2, MTR, MXD3, MXI1, MYC, MYO9A, NAA15, NAA38, NAA50, NANS, NARS2, NCBP1, NCF4, NCR3LG1, NDUFA2, NEDD4L, NELL2, NEMP1, NEU1, NFATC3, NFE2, NFX1, NHLRC2, NIPAL3, NKTR, NLRC4, NMT2, NONO, NOP10, NPAT, NPHP3, NQO2, NR3C2, NSUN6, NT5DC1, NUCB1, NUP155, NUP160, NUP205, NUP43, OFD1, OGFOD1, OGT, OSCAR, OSGEPL1, OSM, OXER1, PABPC1, PABPC3, PADI2, PAQR8, PARN, PARP15, PASK, PBX1, PCED1B, PCID2, PCM1, PCYT1B, PDCD7, PDE4DIP, PDE8A, PFKFB3, PGD, PGLYRP1, PGM1, PGS1, PHC1, PHC3, PHF3, PHTF1, PIGU, PIK3R4, PIM3, PINK1, PITPNC1, PKM, PLBD1, PLEK2, PLIN3, PLP2, PLPP6, PNPLA1, PNPLA2, PNPLA6, POLR2B, PPM1M, PPP1R3B, PPP3CC, PPP6R3, PRDM2, PRDX5, PRELID1, PREPL, PRKCD, PRKCQ, PROK2, PRP4K, PRPS1, PRR3, PSENEN, PSMB10, PSTPIP2, PTCH1, PTGER4, PTK2B, PUM2, PYCARD, PYGL, QPCT, QRICH1, RAB20, RAB24, RAB31, RAB32, RAB5IF, RABAC1, RABEP1, RABL2B, RAD23A, RAD23B, RALB, RALGAPA1, RALGAPB, RASGRF2, RASGRP1, RBM25, RBM26, RBM27, RBM4B, RBP7, RCAN3, RCBTB2, RECK, REPS1, REST, RETREG2, RFTN1, RFX7, RGL4, RGS14, RGS19, RIF1, RILP, RIOX2, RNF10, RNGTT, ROPN1L, RPIA, RPL28, RPRD2, RPTOR, RTN4IP1, RTTN, RXRA, S100A12, S100A4, S100A6, S100A8, S100A9, S1PR1, SATB1, SCAF4, SCAF8, SCAI, SCARF1, SCMH1, SCPEP1, SEC23IP, SEC63, SECISBP2, SECTM1, SEMA4A, SENP5, SEPHS2, SEPTIN6, SEPTIN8, SETX, SF1, SF3B1, SFMBT1, SFPQ, SFXN5, SH3BP5L, SH3GL1, SHISAL2A, SHKBP1, SHPRH, SIDT1, SIGLEC5, SIGLEC9, SIN3A, SIRPD, SIRT1, SKAP1, SLAMF6, SLC12A2, SLC1A5, SLC20A2, SLC22A4, SLC24A3, SLC25A32, SLC25A37, SLC26A8, SLC2A1, SLC2A14, SLC2A3, SLC30A4, SLC37A3, SLC38A1, SLC40A1, SLC41A1, SLC4A1, SLC4A7, SLC66A2, SLC7A11, SLC9B2, SLC9D1, SMAD3, SMARCA2, SMARCC1, SMARCD3, SMCO4, SMG1, SMIM5, SMOX, SNRPA1, SNX18, SNX20, SNX3, SOCS3, SON, SP4, SPINT2, SPRYD4, SPTB, SQOR, SRA1, SRPK1, SRRM1, SRSF1, SRSF5, SSBP2, ST3GAL2, ST3GAL4, ST6GAL1, ST6GALNAC4, STIM2, STK16, STOM, STX10, STX11, STXBP2, STYX, SUPV3L1, SYNRG, SYPL1, TADA1, TAF2, TAF3, TALDO1, TANGO2, TARBP1, TAS2R31, TASOR2, TAX1BP3, TBC1D19, TBCK, TBP, TC2N, TCAF1, TCERG1, TCF12, TCTN1, TDRKH, TECPR2, TECR, TESPA1, TET1, TEX10, TFDP1, TFE3, TFPT, TGFA, TGFBR2, THEM4, THEMIS, TIMM17B, TJAP1, TK1, TKT, TLK2, TLR5, TMEM109, TMEM116, TMEM120A, TMEM138, TMEM150B, TMEM185B, TMEM209, TMEM41A, TMEM63A, TMOD1, TNIP1, TNRC6C, TOLLIP, TOM1, TP53I3, TPP2, TRAF1, TRAF5, TRAPPC5, TRIM25, TRIM28, TRMT2B, TSPO, TSPYL1, TTC17, TTC19, TTC39C, TTC7B, TTI1, TUBB4B, TUG1, TUT4, TWF2, TXK, TXLNG, TXN, TXNIP, TYMP, TYROBP, UBAC1, UBAC2, UBALD2, UBAP1, UBE2D2, UBE2F, UPP1, UPRT, URB2, USB1, USP10, USP24, USP37, UST, UTP20, UTP25, UTP4, VDR, VPS41, VPS52, VPS9D1, VTI1B, VWA8, WASF2, WBP11, WDR13, WDR19, WDR33, WDR7, WDR77, WIPI1, WSB2, WWP1, XK, XPO1, YIF1B, YIPF1, YLPM1, YPEL3, YTHDC1, ZBTB20, ZBTB24, ZBTB4, ZBTB7B, ZC3H6, ZCCHC7, ZDHHC21, ZER1, ZFR, ZMAT5, ZNF160, ZNF207, ZNF208, ZNF318, ZNF354C, ZNF382, ZNF398, ZNF438, ZNF467, ZNF507, ZNF512, ZNF559, ZNF573, ZNF585B, ZNF626, ZNF655, ZNF765, ZNF808, ZNF827, ZNF83, ZNF831, ZNF841, ZNF93, ZNHIT6, ZZZ3
